Paper: PMC10936422
Source: Rummagene, which extracts columns of genes from supplementary tables. Genes are given as human symbols even where the study used another organism, and not in the table's order.

Column: mbio.00083-24.nxml-TABLE_2-Upregulated_genes
Genes (35): PRXL2A, EPS8, DHRS3, CCR1, ANXA1, ITGA2, IFITM3, SLC39A8, FAM124B, FLNC, ITGAX, PRSS57, IRX3, PRR5, MND1, KCNJ8, IL17RE, ANO7, CXCR2, CD163L1, GZMA, SESTD1, GNAQ, FFAR2, CERCAM, IFITM2, LTB4R, PALM, SULF2, TRIM16, PRNP, ANKRD55, ITGAM, NHSL2, ITGA7

Column: mbio.00083-24.nxml-TABLE_2-Upregulated_genes_1
Genes (24): MGLL, IL1R2, IFITM2, SESTD1, MTMR10, EMILIN2, GLCE, CXCR2, TSPAN18, WDR35, CXCR1, GSTM5, SPIB, PRXL2A, OTOS, SULF2, DKKL1, TMEM64, EGLN3, IFT57, SYNPO2, MYO1E, AQP11, LRP5
